Paper: PMC5342072
Source: Rummagene, which extracts columns of genes from supplementary tables. Genes are given as human symbols even where the study used another organism, and not in the table's order.

Column: oncotarget-07-71198-s003.xls-SupplTable_2-Supplementary_Table_2_List_of_2_405_genes_differentially_expressed_between_the_PDL1-up_and_PDL1-not-up_sample_groups
Caption: 1,624 genes upregulated and 781 genes downregulated in the “PDL1-up” samples (Supplementary Figure 2A-2B; **Supplementary Table 2**)
Genes (2264): ABCA1 ABCA6 ABCA7 ABCA8 ABCA9 ABCB5 ABCC4 ABCC9 ABCD2 ABHD11 ABHD16B ABHD17A ABI3BP ACADS ACBD4 ACOT11 ACSL4 ACSM5 ACSS3 ACTBL2 ACTL10 ADA2 ADAM10 ADAM12 ADAM19 ADAM22 ADAM23 ADAMDEC1 ADAMTS1 ADAMTS12 ADAMTS13 ADAMTS15 ADAMTS2 ADAMTS3 ADAMTS4 ADAMTS8 ADAMTS9 ADAMTSL1 ADAMTSL3 ADAMTSL5 ADAP1 ADAP2 ADAT1 ADAT3 ADCK5 ADCYAP1R1 ADGRD1 ADGRE1 ADGRE2 ADGRE3 ADGRG3 ADGRL2 ADGRL3 ADH6 ADORA3 AFF2 AFF3 AGAP4 AGPAT2 AGR3 AGXT AIF1 AIFM3 AIM2 AJM1 AKAP12 AKR7A3 AKR7L AKT3 ALDH16A1 ALDH1A3 ALDH1L2 ALDH3A1 ALKBH7 ALOX5AP ALPK2 AMDHD2 AMH AMN AMPD1 ANGPT1 ANGPTL1 ANK2 ANKRD1 ANKRD24 ANKRD44 ANKRD55 ANKRD9 ANKS3 ANLN ANO6 ANO7 ANO9 ANOS1 ANTKMT ANTXR1 ANXA1 AOAH AOX1 AP1M2 AP1S2 APBB1IP APCDD1L APOBEC3G APOBEC3H APOL3 APOL4 APOL6 APOOL AQP9 AR ARHGAP11B ARHGAP15 ARHGAP18 ARHGAP20 ARHGAP25 ARHGAP27 ARHGAP28 ARHGAP29 ARHGAP30 ARHGAP31 ARHGAP42 ARHGAP8 ARHGEF16 ARHGEF6 ARK2C ARL10 ARL11 ARL4C ARL5B ARMH4 ARRDC1 ARSJ ARSL ART4 ARVCF ASAP1 ASIC3 ASPA ASPG ASPHD1 ASPM ASPN ASPSCR1 ASXL2 ATAD3B ATE1 ATF2 ATF7IP ATG9B ATP10D ATP11C ATP5F1D ATP6V1B1 ATP8A2 ATP8B4 AVPR1A AXL B3GNT8 BACH1 BAD BAG4 BAIAP2L2 BARD1 BASP1 BBC3 BBLN BCAT1 BCHE BCL2 BCL2A1 BCL7C BDH1 BDNF BEGAIN BEND6 BEST1 BEST4 BHLHE22 BHMT2 BICC1 BICD1 BICDL1 BICDL2 BIK BIN2 BIRC3 BLTP3B BMAL2 BMP2K BMP5 BMPER BMPR1B BNC1 BNC2 BNIPL BPIFA2 BRAT1 BRCA2 BRICD5 BRIP1 BRS3 BRWD3 BSPRY BTBD16 BTBD8 BTK BTLA BTN3A3 BTNL3 C10orf95 C11orf21 C11orf52 C18orf54 C19orf18 C19orf25 C19orf38 C19orf73 C1QA C1QB C1QC C1QTNF12 C1QTNF7 C1R C1S C1orf159 C1orf162 C1orf210 C1orf35 C1orf53 C2 C20orf204 C21orf91 C2CD4B C2CD4D C2orf72 C2orf81 C3 C3AR1 C5AR1 C5orf58 C7 CA14 CACFD1 CACNA2D1 CACNB4 CADM3 CALCR CALCRL CALD1 CALHM5 CALHM6 CALML6 CAMK1D CAMK4 CAMSAP3 CAPN10 CAPN15 CAPN8 CAPN9 CAPS CARD10 CARMIL3 CARNMT1 CARNS1 CASP5 CASS4 CATSPER2 CATSPERB CAV1 CAVIN4 CBLC CCBE1 CCDC102B CCDC107 CCDC124 CCDC144A CCDC170 CCDC171 CCDC183 CCDC24 CCDC78 CCDC80 CCDC85B CCDC88A CCIN CCL11 CCL13 CCL18 CCL2 CCL23 CCL4 CCL5 CCL8 CCN4 CCNO CCNT1 CCR1 CCR2 CCR3 CCR4 CCR5 CCR7 CCR8 CD101 CD109 CD163 CD163L1 CD164L2 CD180 CD1A CD1C CD1D CD1E CD2 CD200R1 CD209 CD226 CD244 CD247 CD27 CD274 CD28 CD300A CD300C CD300E CD300LB CD300LF CD302 CD33 CD36 CD38 CD3D CD3E CD3G CD4 CD40LG CD48 CD5 CD53 CD68 CD69 CD72 CD80 CD84 CD86 CD8A CD8B CD93 CD96 CDC42EP5 CDH10 CDH11 CDH19 CDH2 CDK10 CDK14 CDK15 CDK3 CDK5RAP3 CDKL1 CDKL5 CDON CDX2 CDYL2 CEACAM19 CEACAM21 CEACAM4 CEACAM8 CELF2 CEMP1 CENATAC CENPI CEP128 CEP170 CEP85L CEP97 CES3 CFAP119 CFAP410 CFAP65 CFAP73 CFH CHADL CHCHD10 CHI3L1 CHI3L2 CHIT1 CHL1 CHLSN CHRDL1 CHRNA1 CHRNA10 CHRNA6 CHST11 CHST3 CHST5 CHSY1 CHSY3 CHTF18 CIITA CILP CIMIP2C CIP2A CISD3 CKAP2L CKB CKMT1A CKMT1B CLC CLCNKA CLDN11 CLDN16 CLDN3 CLEC10A CLEC12A CLEC4A CLEC4C CLEC4D CLEC4E CLEC5A CLEC6A CLEC7A CLEC9A CLIC2 CLIC4 CLIC5 CLMP CLNK CLOCK CLSPN CLSTN2 CMKLR1 CMKLR2 CMPK2 CMTM1 CMYA5 CNFN CNGA3 CNKSR2 CNR1 CNTD1 CNTF CNTLN CNTN1 CNTN4 CNTN5 CNTNAP2 CNTNAP3 CNTNAP5 COL10A1 COL11A1 COL11A2 COL12A1 COL14A1 COL15A1 COL1A2 COL21A1 COL24A1 COL25A1 COL3A1 COL4A1 COL4A3 COL4A4 COL4A5 COL4A6 COL5A2 COL6A3 COL6A5 COL6A6 COL8A1 COL9A2 COL9A3 COLEC12 COMTD1 COQ4 CORIN CORT CPA3 CPEB1 CPED1 CPLANE1 CPLX1 CPT1B CPVL CPXM1 CPXM2 CR1 CRACR2B CRB3 CREBRF CRISPLD1 CRISPLD2 CROCC CRTAM CRYBB1 CRYBB3 CRYGS CRYM CSAD CSF1 CSF1R CSF2 CSF2RA CSF2RB CSF3R CSGALNACT2 CSMD2 CSNK1A1L CSRNP3 CST7 CTAGE4 CTLA4 CTSC CTSG CTSW CTXN1 CX3CR1 CXCL10 CXCL11 CXCL12 CXCL13 CXCL5 CXCL8 CXCL9 CXCR2 CXCR6 CYBB CYBRD1 CYP1B1 CYP2C9 CYP2D6 CYP2D7 CYP2W1 CYP3A5 CYP7B1 CYRIA CYSLTR1 CYSLTR2 CYSRT1 CYSTM1 CYTH4 CYTIP D2HGDH DAAM1 DAAM2 DAB2 DACT1 DAPP1 DAW1 DBNDD1 DCANP1 DCBLD2 DCC DCLK1 DCN DCST2 DCSTAMP DCXR DDC DDI2 DDIT4L DDR2 DDTL DDX21 DDX60 DECR2 DEGS2 DENND1B DENND2C DGAT1 DGKB DGKH DHRS11 DHRS13 DHX33 DIO2 DKK1 DKK2 DMD DMGDH DMRTA1 DNAH2 DNAJB13 DNAJB14 DNAJB4 DNAJC5B DNAJC6 DNASE1L2 DNASE2B DNER DNM3 DNPH1 DOCK10 DOCK11 DOCK2 DOCK4 DOCK8 DOHH DOK2 DOK5 DOK6 DOK7 DPM3 DPP7 DPP8 DPT DPY19L3 DPYD DQX1 DRAXIN DRD4 DRP2 DSE DSEL DTHD1 DUOXA1 DUSP15 DUSP8 DYNC2I2 DYSF E2F7 EBF2 ECEL1 ECHDC2 ECI1 ECM2 EDIL3 EDNRA EDNRB EEA1 EFEMP1 EFNA2 EFNA3 EGFL6 EGFL8 EGFR EGR2 EGR4 EIF2AK2 ELAPOR2 ELAVL4 ELK3 ELL3 ELMO3 EME2 EMILIN2 EMP1 ENDOG ENGASE ENKD1 ENPEP ENTHD1 ENTPD2 ENTPD8 ENTREP1 EOMES EPB41L2 EPB41L3 EPHA10 EPHA3 EPHA6 EPHB1 EPN1 EPS8L1 EPS8L2 EPSTI1 ERAP2 ERCC6L2 EREG ERN1 ESR1 ETNPPL ETS1 ETV1 ETV2 ETV3 EVA1B EVC EVI2A EVI2B EVPL EVPLL EXD3 EXOC3L4 EXOC6B EXOSC4 EYA3 EYA4 F12 F13A1 F2R F2RL2 F8 FA2H FAAH FAAP20 FAM13C FAM168A FAM171B FAM174C FAM180A FAM186A FAM193B FAM20A FAM216B FAM217B FAM3B FAM78A FAP FASLG FAT3 FAT4 FBLN1 FBLN2 FBLN5 FBN1 FBN2 FBXL15 FBXL6 FBXL8 FBXW5 FBXW9 FCAR FCER1A FCER1G FCGR1A FCGR2A FCGR2B FCGR2C FCGR3A FCGR3B FCN1 FCRL3 FCRL5 FCRL6 FER FERMT2 FGD6 FGF10 FGF17 FGF2 FGF5 FGF7 FGFR3 FGFR4 FGL2 FGR FHL5 FIBIN FIGN FILIP1 FKBP14 FKBP5 FLG FLI1 FLNA FLRT2 FLT3 FLVCR2 FMN1 FMNL1 FMO1 FMO2 FMO3 FN1 FNDC1 FNDC11 FNDC3B FNIP2 FOLR2 FOLR3 FOXA2 FOXA3 FOXH1 FOXL2NB FOXP2 FOXP3 FPR1 FPR2 FPR3 FREM1 FRMD3 FRMD6 FRRS1 FSCN2 FSTL1 FSTL5 FTCD FXYD3 FXYD4 FYB1 GAB3 GABRP GADD45G GAL3ST1 GALNT13 GAPT GARIN5A GAS1 GAS2L3 GAS7 GASK1B GBP1 GBP4 GBP5 GBP6 GCAT GCSAML GDF15 GDF5 GDF6 GDPD3 GEM GFI1 GFPT2 GGN GGTA1 GGTLC2 GHR GIMAP4 GIMAP5 GIMAP6 GIMAP7 GIMAP8 GIPC1 GIPR GJD3 GLB1L2 GLI3 GLI4 GLIPR1 GLIPR2 GLOD5 GLP2R GLRA3 GLT1D1 GLTPD2 GLYCTK GNAL GNB4 GNG2 GNGT2 GNLY GNRH1 GOLGA6L9 GOLGA7B GOLIM4 GOLT1A GP5 GPATCH11 GPM6A GPM6B GPNMB GPR141 GPR15 GPR155 GPR158 GPR171 GPR174 GPR176 GPR183 GPR20 GPR34 GPR37L1 GPR63 GPR65 GPR82 GPR84 GPR85 GPRC5C GPRIN3 GPT GPX2 GRAP2 GREM1 GRIN2A GTF2A1 GTF2H3 GTPBP6 GTSF1 GUCY1A1 GUCY1A2 GUCY1B1 GXYLT2 GZMA GZMB GZMH GZMK H1-10 H2AC18 H2AC25 H2AX H4C11 HACD2 HACD4 HAGHL HAPLN2 HAPLN3 HAS2 HAVCR1 HAVCR2 HBA2 HCAR2 HCAR3 HCK HCLS1 HDAC10 HDAC9 HDC HDHD3 HECW2 HEG1 HELB HERC5 HES4 HES6 HEXD HGF HHIP HID1 HIF1A HIP1 HIPK3 HIVEP2 HK3 HLA-DMB HLA-DOA HLA-DOB HLA-DPA1 HLA-DPB1 HLA-DQA1 HLA-DQA2 HLA-DQB1 HLA-DQB2 HLA-DRA HLA-DRB1 HLA-DRB5 HMBOX1 HMCN1 HMGA2 HMGCS2 HMOX1 HNF1A HOMER1 HOOK2 HPGDS HPX HR HRH2 HSD11B1 HSD11B1L HSD11B2 HSD17B3 HSF4 HSPA12A HSPA13 HSPB1 HSPBP1 HTR1F HTR2A HTR7 HTRA4 HYAL1 HYCC1 ICAM1 ICOS ID1 IDO1 IDO2 IDUA IER5L IFI16 IFI30 IFI44 IFI44L IFIH1 IFIT1 IFIT2 IFIT3 IFNG IGDCC4 IGF1 IGF2BP1 IGF2BP3 IGFALS IGFBP5 IGSF10 IGSF6 IGSF9 IKZF1 IKZF2 IKZF3 IL10 IL10RA IL11 IL12RB1 IL12RB2 IL16 IL18BP IL1R1 IL1RAP IL1RAPL2 IL21R IL22RA2 IL24 IL2RA IL2RB IL31RA IL33R IL36R IL5RA IL6 IL6ST IL7R IL9R ILDR2 INHA INHBA INO80B INPP5J INSYN2B IPMK IRF4 ISM1 ITGA1 ITGA4 ITGA8 ITGA9 ITGAD ITGAL ITGAM ITGAV ITGB2 ITGB3 ITGB7 ITGBL1 ITK ITM2A ITPKA ITPR1 ITPR2 ITPRIPL1 IZUMO4 JAK2 JAKMIP1 JAML JCHAIN JMJD7-PLA2G4B JOSD2 JUND KBTBD8 KCNA1 KCNA3 KCND2 KCND3 KCNE1 KCNE4 KCNH8 KCNIP1 KCNJ5 KCNK13 KCNK15 KCNK2 KCNK7 KCNN3 KCNQ1 KCNQ5 KCNS2 KCNT2 KCP KCTD12 KCTD20 KDF1 KERA KIAA1549L KIF12 KIF14 KIF20B KIF5A KIFC2 KIR2DL4 KIRREL1 KISS1 KIT KLF12 KLF17 KLF2 KLF7 KLF8 KLHDC7B KLHL11 KLHL17 KLHL4 KLHL41 KLHL5 KLHL6 KLRC1 KLRC4 KLRD1 KLRG1 KLRK1 KMO KMT5C KNL1 KPNA5 KREMEN2 KRT1 KRT5 KRTAP5-1 KRTCAP3 KYNU L1CAM L1TD1 LAG3 LAIR1 LAMA1 LAMA2 LAMC3 LAMP3 LAP3 LAPTM5 LATS1 LAX1 LBX2 LCN12 LCOR LCP1 LCP2 LDHD LDLRAD1 LDLRAD3 LEF1 LEP LEPR LEPROT LGALS12 LHFPL2 LIFR LILRA1 LILRA2 LILRA3 LILRA4 LILRA5 LILRA6 LILRB1 LILRB2 LILRB3 LILRB4 LILRB5 LIME1 LIMS1 LIN7A LINGO2 LLGL2 LMBRD2 LMNTD2 LMTK1 LMTK3 LNPEP LOX LPAR1 LPAR2 LPAR3 LPAR4 LPIN3 LPP LRCH2 LRFN3 LRFN4 LRFN5 LRP12 LRRC24 LRRC25 LRRC26 LRRC36 LRRC45 LRRC4B LRRC4C LRRC55 LRRC56 LRRC75B LRRC8C LRRIQ1 LRRK2 LRRTM2 LRRTM3 LSAMP LSM7 LSMEM1 LST1 LTA LTBP1 LTBP2 LTC4S LTK LUM LUZP2 LY6G6C LY6H LY75 LY86 LY9 LY96 LYG1 LYVE1 LZTS1 MAB21L4 MACF1 MACROD1 MAGIX MAMDC2 MAMDC4 MAML2 MAN1A1 MAN1A2 MAN2A1 MAP1B MAP1LC3C MAP1S MAP2 MAP3K2 MAP3K20 MAP4K1 MAP7D3 MAP9 MAPK15 MAPK8IP3 MARCHF1 MARCHF8 MAST4 MATN3 MBD3 MBNL3 MBOAT4 MCC MCEMP1 MCOLN2 MCRIP2 MCTP1 MDFIC MDN1 MED13L MED16 MEDAG MEF2B MEF2C MEFV MEOX1 MEOX2 MERTK MET METRN METTL24 METTL26 METTL27 MEX3C MFAP4 MFAP5 MGAT5 MIA2 MIB2 MICALL2 MICB MICU3 MIF MILR1 MINDY2 MIS18BP1 MISP MKX MLIP MLLT11 MLPH MLXIPL MMAB MME MMEL1 MMP13 MMP15 MMP16 MMP2 MMP3 MMRN1 MNDA MNX1 MOGAT2 MOGAT3 MOSPD2 MOXD1 MPDZ MPEG1 MPG MPHOSPH9 MPO MPST MPZL3 MRAS MRC1 MROH7 MRPL23 MRPL41 MRPL55 MS4A2 MS4A4A MS4A6A MS4A7 MSH5 MSMB MSN MSR1 MSRB3 MST1 MTLN MUC12 MUSK MVD MXRA5 MYBL1 MYCBP2 MYH14 MYH7B MYL5 MYLK MYO15B MYO18A MYO1A MYO1F MYO1G MYO3B MYO5A MYO9A MYOC MYOCD MYSM1 MZF1 MZT2A MZT2B N4BP2 NAIP NALCN NAPRT NAV3 NBEA NBEAL1 NBPF10 NCAM2 NCF1 NCF2 NCKAP1L NCLN NCOA2 NDOR1 NDUFB7 NDUFS7 NDUFS8 NECAB3 NECTIN3 NEFH NEGR1 NEIL1 NELL2 NEU3 NEXMIF NEXN NFAM1 NFATC2 NHERF2 NHERF4 NHLRC2 NHSL2 NIBAN1 NICOL1 NID1 NID2 NIN NIPAL1 NKG7 NLGN1 NLRC3 NLRC4 NLRP12 NLRP3 NME3 NOC4L NOD2 NOL3 NOP53 NOS1 NOTCH2 NOX5 NOXA1 NOXO1 NPAS1 NPB NPBWR1 NPC1L1 NPDC1 NPFF NPIPB3 NPL NPR3 NPTX1 NPW NR0B2 NR2F1 NR2F6 NR3C1 NR4A3 NRK NRN1L NRP1 NRP2 NRTN NRXN3 NT5C NT5E NTHL1 NTNG1 NTRK1 NUBP2 NUDT14 NUDT22 NUDT8 NUGGC OAS2 OAS3 OGFRL1 OGN OLFML1 OLFML2B OLFML3 OLR1 OMD ONECUT3 OSBPL7 OSBPL8 OSM OSMR OVGP1 OVOL2 OXLD1 P2RX7 P2RY1 P2RY10 P2RY11 P2RY12 P2RY13 P2RY14 P2RY6 P2RY8 PABPC1L PABPC4L PABPC5 PADI4 PAFAH1B2 PAG1 PAK3 PALM2AKAP2 PALM3 PALMD PAM16 PAMR1 PAPPA PAPPA2 PAQR6 PARD3B PARP15 PARP9 PARVG PAX7 PAXX PCDH17 PCDH18 PCDH19 PCDH7 PCDH9 PCDHA10 PCDHA12 PCDHA13 PCDHAC1 PCDHAC2 PCDHGA10 PCDHGA12 PCDHGA2 PCDHGA4 PCDHGA9 PCDHGB2 PCDHGB4 PCDHGB5 PCDHGB6 PCDHGB7 PCOLCE2 PCP2 PCSK1N PCSK4 PCSK5 PCYT2 PDCD1 PDCD1LG2 PDE1A PDE3A PDE4B PDE4C PDE8B PDF PDGFC PDGFRA PDPN PDX1 PEG10 PERM1 PEX11G PEX39 PF4 PGAP3 PGGHG PGLS PGR PHACTR1 PHEX PHGR1 PHLDA2 PHLDB2 PI15 PID1 PIDD1 PIEZO2 PIGQ PIK3AP1 PIK3CA PIK3CD PIK3CG PIK3R1 PIK3R5 PILRA PILRB PIP5K1B PKD2 PKHD1L1 PKP3 PLA2G2D PLA2G4F PLA2G6 PLA2G7 PLAG1 PLAU PLCL1 PLCXD3 PLEK PLEKHG6 PLEKHH3 PLEKHJ1 PLIN2 PLLP PLOD2 PLPPR4 PLSCR4 PLXDC2 PLXNA4 PLXNC1 PMCH PMP2 PMP22 PNCK PNPLA2 PNPLA7 POFUT4 POMK POPDC1 POPDC3 POSTN POTEE POTEF POU2AF2 POU2AF3 POU2F2 POU5F1 POU5F1B PPDPF PPFIA2 PPFIA3 PPM1K PPP1R16A PPP1R16B PPP1R1B PPP1R35 PPP2R2C PPP4R2 PPTC7 PRAP1 PRDM1 PREX1 PREX2 PRF1 PRG4 PRICKLE1 PRICKLE4 PRKAR2A PRKCB PRKCG PRKCQ PRKD3 PRKG1 PROC PROK2 PROX1 PRR11 PRR15 PRR15L PRR16 PRR22 PRR5 PRR5-ARHGAP8 PRR7 PRRX1 PRSS22 PRSS50 PRTG PRUNE2 PSMG3 PSMG4 PSORS1C2 PSTPIP2 PTAFR PTGER1 PTGER3 PTGFR PTGIS PTGS2 PTN PTPN13 PTPN14 PTPN22 PTPN7 PTPRC PTPRD PTPRG PTPRO PTRH1 PTX3 PWWP2B PXK PYGO1 PYHIN1 QKI QTRT1 RAB17 RAB23 RAB25 RAB26 RAB30 RAB31 RAB40C RAB42 RABAC1 RABEP2 RAD54L2 RANBP3L RAPGEF6 RAPGEFL1 RARB RARRES1 RASA2 RASEF RASGRF1 RASGRF2 RASGRP1 RASGRP4 RASSF2 RASSF3 RASSF7 RASSF8 RBBP8NL RBL1 RBMS1 RBMS3 RC3H2 RCSD1 RDH12 RDH13 RDX RECK RECQL REEP6 REL RELN REM2 RERG REST REV3L REX1BD RFX3 RGL1 RGL3 RGPD5 RGPD6 RGS1 RGS17 RGS18 RGS20 RGS22 RGS4 RGS7BP RHBDD3 RHBDL1 RHOH RHOJ RHOT2 RHPN1 RIC1 RIF1 RIMS2 RIN1 RIPOR2 RNASE2 RNASE6 RNF126 RNF150 RNF168 RNF169 RNF183 RNF186 RNF207 RNF208 RNF213 RNF217 RNF39 RNPEPL1 ROBO1 ROCK2 ROMO1 ROR1 RORA RORB ROS1 RPH3A RPL36 RPLP2 RPS15 RPS6KA5 RPS6KA6 RPS6KL1 RRAGC RSAD2 RSPH1 RSPO3 RTBDN RTL1 RTN4R RUNX1T1 RUNX3 RXFP1 RXFP4 S100A1 S100A8 S100A9 S1PR3 SAC3D1 SACK1E SACK1F SACS SAMD10 SAMD3 SAMD8 SAMD9 SAMD9L SAMHD1 SAMSN1 SAPCD1 SASH1 SASH3 SAXO5 SBNO1 SCAND1 SCIMP SCN3A SCN7A SCN9A SCNN1D SCRIB SCRN2 SCX SDS SELE SELENOO SELL SEMA3A SEMA3B SEMA3C SEMA3D SEMA4G SEMA5A SERINC4 SERINC5 SERPINB9 SERPINE1 SERPINE2 SERPINF1 SERTM1 SESN3 SETBP1 SFMBT2 SFRP4 SFTPA1 SGCD SGO1 SGSM3 SH2B3 SH2D1A SH2D6 SH3BP5 SH3GLB2 SHC2 SHC4 SHE SHISA6 SHPRH SHROOM1 SHROOM4 SIGIRR SIGLEC1 SIGLEC10 SIGLEC11 SIGLEC12 SIGLEC14 SIGLEC5 SIGLEC6 SIGLEC7 SIGLEC8 SIGLEC9 SIM1 SIRPA SIRPB1 SIRPB2 SIRPD SIRPG SIRT6 SIT1 SIVA1 SKIL SLA SLA2 SLAMF1 SLAMF6 SLAMF7 SLAMF8 SLC16A11 SLC16A6 SLC16A7 SLC16A8 SLC17A6 SLC17A7 SLC17A9 SLC18A2 SLC1A3 SLC22A3 SLC23A3 SLC24A2 SLC24A4 SLC25A1 SLC25A29 SLC25A47 SLC25A53 SLC26A4 SLC29A2 SLC2A14 SLC2A3 SLC2A5 SLC30A4 SLC31A2 SLC33A2 SLC37A2 SLC39A4 SLC39A5 SLC45A4 SLC47A1 SLC4A10 SLC4A11 SLC4A7 SLC5A2 SLC5A7 SLC67A1 SLC6A15 SLC75A1 SLC7A3 SLC7A4 SLC8A1 SLC8A3 SLC9A7 SLC9A9 SLCO2B1 SLCO4A1 SLFN11 SLFN12 SLFN12L SLFN5 SLFNL1 SLIT2 SLITRK4 SLX1B SLX4IP SLX9 SMAD9 SMC1B SMIM24 SMPD3 SMTNL1 SNAI2 SNCAIP SNORC SNURF SNX10 SNX20 SNX29 SOAT1 SORCS2 SOX18 SOX5 SOX8 SP140 SPACA4 SPATA13 SPATA2L SPATC1L SPEF1 SPESP1 SPHK2 SPHKAP SPIRE2 SPMIP6 SPN SPOCK1 SPOCK3 SPON1 SPPL2B SPRN SPRR1A SPSB3 SRGN SRMS SRPX SRPX2 SSBP4 SSPN SSTR1 ST6GAL2 ST8SIA1 ST8SIA4 ST8SIA6 STAC STAG1 STAP1 STAP2 STARD10 STARD8 STAT1 STAT4 STC1 STK17B STON1 STON1-GTF2A1L STOX2 STRC STRN STT3B STUM STX11 SUCNR1 SULF1 SULT1C4 SUSD3 SVEP1 SYCE1L SYNDIG1L SYNE1 SYNE3 SYNPO2 SYT1 SYT14 SYT16 SYT8 SYTL1 SYTL3 TAF1L TAF4B TAGAP TAOK1 TARP TASL TBC1D3B TBC1D3C TBCEL TBX21 TBX6 TCAF1 TCF4 TCHH TCP11L2 TDO2 TEDC1 TEK TEKT5 TEKTIP1 TELO2 TENM2 TESC TESPA1 TET1 TEX15 TFEC TFF1 TFF3 TGFB2 TGFB3 TGFBI TGFBR2 TGM2 THAP7 THBS1 THBS2 THBS4 THEM6 THEMIS THEMIS2 THSD7A THSD7B TIAM1 TIFAB TIGIT TIMD4 TIMM13 TIMP4 TIPE2 TIPE3 TJP3 TLCD1 TLE6 TLL1 TLR1 TLR2 TLR3 TLR4 TLR6 TLR7 TLR8 TM4SF5 TM6SF1 TM7SF2 TMC4 TMED7-TICAM2 TMEM100 TMEM121 TMEM125 TMEM141 TMEM151A TMEM160 TMEM169 TMEM175 TMEM178A TMEM184A TMEM198 TMEM200A TMEM215 TMEM236 TMEM253 TMEM255A TMEM259 TMEM26 TMEM273 TMEM52B TMEM54 TMEM74B TMEM82 TMEM86B TMPRSS5 TMTC1 TMUB1 TNC TNFAIP3 TNFAIP6 TNFRSF11B TNFRSF17 TNFRSF25 TNFRSF6B TNFRSF8 TNFRSF9 TNFSF13B TNFSF14 TNFSF15 TNFSF18 TNFSF4 TNFSF8 TNIP3 TNNT2 TNR TP53I13 TP63 TPGS1 TPRN TPSG1 TRABD TRAF3IP3 TRAPPC5 TRAPPC6A TRAT1 TREM1 TREML2 TRHDE TRIM22 TRIM44 TRIM56 TRIM58 TRIM61 TRIM7 TRIM9 TRMT61A TRNP1 TRPC6 TRPM3 TRPM4 TRPM5 TRPS1 TSHR TSHZ2 TSHZ3 TSPAN2 TSPAN5 TSPO TSSC4 TSSK6 TST TSTD1 TTBK2 TTC24 TTLL6 TTLL7 TXLNB UBALD1 UBASH3B UBXN7 UCN UGCG UHMK1 UNC5C UPK3B UPK3BL1 UQCC3 USH1C USP12 USP51 UTRN VASH2 VAV1 VAX2 VCAM1 VCAN VGLL3 VIP VIPR1 VPS37D VSIG2 VSIG4 VWDE WARS1 WAS WDFY4 WDR17 WDR18 WDR90 WDR97 WFDC2 WFDC3 WFIKKN1 WIPF1 WNK1 WNK2 WNK3 WNT2 WNT3A WNT5A WT1 WWC2 WWTR1 XAF1 XCL1 XCL2 XCR1 XIRP1 XRN1 YDJC YJEFN3 YJU2B ZBED2 ZBP1 ZBTB10 ZBTB16 ZBTB20 ZBTB37 ZBTB38 ZC3H12D ZCCHC24 ZDBF2 ZDHHC11 ZDHHC12 ZDHHC20 ZEB1 ZEB2 ZFHX4 ZFP92 ZFPM1 ZFPM2 ZGLP1 ZKSCAN8 ZMAT3 ZNF114 ZNF205 ZNF219 ZNF229 ZNF257 ZNF281 ZNF296 ZNF354C ZNF358 ZNF365 ZNF366 ZNF385D ZNF414 ZNF426 ZNF444 ZNF486 ZNF518B ZNF521 ZNF524 ZNF532 ZNF573 ZNF579 ZNF580 ZNF585B ZNF593 ZNF628 ZNF641 ZNF660 ZNF678 ZNF683 ZNF688 ZNF692 ZNF699 ZNF704 ZNF727 ZNF771 ZNF80 ZNF804A ZNF81 ZNF813 ZNF827 ZNF829 ZNF831 ZNF837 ZNF98 ZNG1E ZNHIT2 ZPLD1 ZSCAN23
